Paper: PMC12754338
Source: Rummagene, which extracts columns of genes from supplementary tables. Genes are given as human symbols even where the study used another organism, and not in the table's order.

Column: wjgs-17-12-113364.nxml-Table_1-Group
Genes (5): IL10 IL17A IL2 IL4 IL6
